Paper: PMC8674607
Gene lists read by software from the paper's tables and supplementary files (Rummagene). Names were converted to human gene symbols, whatever the organism studied; row order is not kept.

Column: tlcr-10-11-4161-supplementary.pdf-2-Unnamed_1
Genes (5): HRAS KLF6 NFKBIA RB1 TP53
